Paper: PMC4479725
Source: Rummagene, which extracts columns of genes from supplementary tables. Genes are given as human symbols even where the study used another organism, and not in the table's order.

Column: fmicb-06-00645.nxml--Chemokines_and_molecules
Caption: Table **1**  Main chemokines and molecules in the spleenCCR7CCR5IL7RCCR2S1PR1; S1PR3VLA-4
Genes (6): CCL19, CCL2, CCL21, CXCL13, IL7, MBTPS1
